Paper: PMC3094352
Gene lists read by software from the paper's tables and supplementary files (Rummagene). Names were converted to human gene symbols, whatever the organism studied; row order is not kept.

Column: pone.0019262.s004.doc-0-Gene_1
Caption: a custom macroarray were represented by 166 human cDNAs selected from the Unigene database. **Table S1**  (DOC)  Click here for additional data file
Genes (22): IFI44, IFNAR2, IFITM3, IL1RN, IFIT3, IFIT1, IFIT5, HLA-DPA1, IFI35, IL2, IL6, IFNGR1, IFNGR2, IDO1, HSP90AA1, IL15, IFI6, IFI16, GBP2, IFNAR1, IFITM2, IFIT2

Column: pone.0019262.s004.doc-0-Gene_2
Caption: a custom macroarray were represented by 166 human cDNAs selected from the Unigene database. **Table S1**  (DOC)  Click here for additional data file
Genes (30): MAP2K4, CXCL10, MAP2K3, MX2, MAP3K14, NMI, IRF1, MAP3K7, SERPINE1, MX1, L1CAM, MAPK7, MAP3K11, ISG20, MAPK13, MMP9, OASL, MT2A, IRF2, CDKN1C, MAP3K3, PDK1, MT1X, IRF7, IRF4, JUN, MT1H, MAP3K4, P4HA1, MAP4K1

Column: pone.0019262.s004.doc-0-Gene_3
Caption: a custom macroarray were represented by 166 human cDNAs selected from the Unigene database. **Table S1**  (DOC)  Click here for additional data file
Genes (24): STAT5A, TRIM21, TNFAIP6, TNFSF10, SOCS2, STAT2, TFEC, WARS1, STAT1, TIMP1, SNN, PIAS1, PSMB9, USP18, PLSCR1, TNF, EIF2AK2, UBE2L6, STAT4, SOCS1, TAP1, PDK2, TOR1B, RGS2
